Paper: PMC9983476
Source: Rummagene, which extracts columns of genes from supplementary tables. Genes are given as human symbols even where the study used another organism, and not in the table's order.

Column: 1806-9282-ramb-69-02-0233.nxml--Gene_name
Caption: was used for NGS to detect the single nucleotide variants for the targeted genes (**Table 1**)  Charcot-Marie-Tooth disease-related genes (44) included in targeted NGS panel, their corresponding transcript numbers, and heredity typesKIF5ALITAFLMNAMARSMED25MFN2MPZMTMR2NDRG1NEFLPLEKHG5PMP22PRPS1PRXRAB7AREEP1SBF1SBF2SH3TC2TRPV4VCPYARS1
Genes (22): GARS1, FIG4, FGD4, KIF1B, AARS1, DYNC1H1, HSPB1, RETREG1, ELP1, IGHMBP2, ARHGEF10, HSPB8, GJB1, BSCL2, DHTKD1, DNM2, INF2, DNMT1, GDAP1, EGR2, GAN, COX6A1

Column: 1806-9282-ramb-69-02-0233.nxml--Gene_name_1
Genes (21): LMNA, SH3TC2, SBF1, MFN2, LITAF, NDRG1, PRPS1, VCP, MTMR2, YARS1, TRPV4, PRX, SBF2, PMP22, RAB7A, KIF5A, MPZ, NEFL, MED25, PLEKHG5, REEP1
